Gene lists read by software from the paper's tables and supplementary files (Rummagene). Names were converted to human gene symbols, whatever the organism studied; row order is not kept.

Genes (8): C12orf57, C2, C3, C4A, C5, C6, PLAC8, SUPT20H
Column: biology-11-01487.nxml--Code_of_Monkey
Caption: The analysis in **Table 9**  The value of habitat quality in each monkey reserveC1C2C3C4C5C6C10C11C12C13C14C15

Paper: PMC9598982
